Paper: PMC11017757
Source: Rummagene, which extracts columns of genes from supplementary tables. Genes are given as human symbols even where the study used another organism, and not in the table's order.

Column: CTI2-13-e1505-s001.docx-3-Gene
Genes (5): PDGFB GAPDH VEGFA CHI3L1 VEGFC
